Paper: PMC7290702
Source: Rummagene, which extracts columns of genes from supplementary tables. Genes are given as human symbols even where the study used another organism, and not in the table's order.

Column: jcm-09-01468.nxml--Parameter
Genes (7): CD14, CD163, CD274, FCGR1A, FUT4, SELL, TCN1
